Source: Rummagene, which extracts columns of genes from supplementary tables. Genes are given as human symbols even where the study used another organism, and not in the table's order.

Genes (6): CROT, DNAJC3, DXO, ERP44, GALM, SLC16A14
Column: 42003_2024_Article_6570.nxml-Table_1-Human_gene

Paper: PMC11282107
